Source: Rummagene, which extracts columns of genes from supplementary tables. Genes are given as human symbols even where the study used another organism, and not in the table's order.

Genes (6): EGFR KRAS PIK3CA NRAS BRAF KIT
Column: 41598_2024_Article_53167.nxml-Table_2-Gene

Paper: PMC10831091
